Paper: PMC12276287
Source: Rummagene, which extracts columns of genes from supplementary tables. Genes are given as human symbols even where the study used another organism, and not in the table's order.

Column: 41698_2025_1036_MOESM1_ESM.pdf-1-assay
Genes (26): HGF PLAUR MUC16 CLEC4D FASLG LAMP3 SFTPA1 VWA1 LSP1 S100A12 IL6 TGFA SCGB3A2 WFDC2 MMP12 CXCL17 ALPP CXCL9 KRT19 MDK VEGFA CEACAM5 ANGPT2 OSM CASP8 TFPI2

Column: 41698_2025_1036_MOESM2_ESM.xlsx-Supp_Data_5-GENE
Genes (154): RHEB MAP2K1 NFE2L2 PIK3R2 PPP6C BTK LATS2 SOCS1 BCL2L11 FAT1 ERBB2 HRAS PLCG2 PRDM1 MET FGFR2 IKZF3 GRIN2A EPHB1 DTX1 DUSP22 IDH1 MAP3K1 DNMT1 VRK2 SHOC2 DNMT3B TNFAIP3 GPS2 CDK6 EPHA3 KMT2D P2RY8 STK11 ROS1 RASA1 NF1 NCSTN RAF1 PRKCI MGAM RAC1 SMO B2M KLF5 TGFBR2 SMARCB1 PTEN RPTOR SERPINB3 CTLA4 YES1 SMAD2 SS18 MYC H1-4 ERBB4 MTOR SMARCA4 BRAF KDM6A STAG1 SMAD3 TENT5C AKT1 RUNX1T1 SF3B1 GNAS STAG2 NRG1 PGBD5 ATXN2 PGR NR4A3 RAD50 KIT ARID3B PHOX2B PTPRD ZBTB20 MLH1 CD79A TP53 FLT1 PTCH1 NSD2 NUP214 SMAD4 NSD1 ATM RHOA PTPN11 NOTCH1 FGFR3 BIVM-ERCC5 VAV1 HDAC7 DNMT3A ARHGEF28 KDM5A SMG1 SETD2 CDKN2A RRAS2 BCOR ZNF750 BCR FBXW7 KEAP1 ROBO1 ARID1A CUL3 MSI2 RUNX1 FOXP1 MKI67 EGFR SOS1 GATA3 CREBBP ETV6 CDH1 PAK5 ALK KSR2 EP300 NOTCH2 SLFN11 ZNRF3 ARHGAP35 PPP2R1A KMT2C RB1 CUX1 PLCG1 CCND1 PIK3CG EPHA7 PTPRT PBRM1 CTNNB1 MAP2K4 TAL1 ASXL2 ELF3 INHBA DDR2 NRAS PIK3CA ZFHX3 ABL1 KRAS PTPRS APC

Column: 41698_2025_1036_MOESM2_ESM.xlsx-Supp_Data_6-GENE
Genes (12): CDKN2A KRAS TP53 EPHB1 PIK3CA KEAP1 MGAM PTEN ATM MAP2K1 KDM5A PAK5
